Paper: PMC12639020
Gene lists read by software from the paper's tables and supplementary files (Rummagene). Names were converted to human gene symbols, whatever the organism studied; row order is not kept.

Column: 41538_2025_Article_609.nxml-Table_1-Gene_target
Genes (7): PAX7 EEF1A1 SDC4 MYOD1 CCND1 IGF1R MYF5
